Paper: PMC5365342
Gene lists read by software from the paper's tables and supplementary files (Rummagene). Names were converted to human gene symbols, whatever the organism studied; row order is not kept.

Column: can-11-726.nxml--Gene_symbol
Caption: The whole methodology and studied genes (**Table 1S**)  Supplementary. Genes and assays included in the low-density array for the study of the expression of angiogenic factors by quantitative RT-PCRAMOT (angiomotin)ANG (angiogenina)ANGPT1 (angiopoietin-1)ANGPT2 (angiopoietin-2)CHGA (Vasostatin/Chromogranin-A)Ephrin 2A (EFNA2)Ephrin-A5 (EFNA5)Ephrin-B2 (EFNB2)EPHB4 (Ephrin B4)FGF1 (aFGF)FGF2 (bFGF)FGF4FGF6FGF7FGFR1FGFR2 (KGFR)FGFR3FGFR4PDGFAPDGFBPDGFRAPDGFRBPF4 (Platelet factor 4)TGFATGFB1TGFB2TGFB3TGFBR1TGFBR2TGFBR3FIGF (VEGFD)FLK1 (KDR)FLT1 (VEGFR2)PGFVEGFVEGFBVEGFCFLT4 (VEGFR3)CD36EDG1EGFEGFRGRO1 (CXCL1)HGF (Scatter factor)IGF1IGF1RTEK (Tie-2)TIE1CSF3IFNA1IFNB1IFNGIL10IL12AIL8MDKNRP1 (neuropilin-1)PRL (prolactin)PTN (pleiotrophin)SCYA2SPARCTNFATNFSF15 (VEGI)CDH5 (VE-Cadherin)ITGA5 (integrin a5)ITGAV (integrin aV)ITGB3PECAM1 (CD31)ADAMTS1 (METH1)ADAMTS8 (METH2)COL18A1 (LOC51695/endostatin)FN1 (fibronectin)HPSE (heparanase)MMP2MMP9MSR1PLAU (uPA)SERPINB5 (maspin)SERPINF1 (PEDF)THBS1THBS2THBS3THBS4TIMP1TIMP2ERBB2ETS1HIF1AID1ID3MADH1 (SMAD1)ENG (endoglin)PTGS1 (cox-1)PTGS2 (cox-2)B2M (Housekeeping)18S (Housekeeping)
Genes (52): TGFBR1, IFNG, EGFR, TGFA, HIF1A, EGF, FGF7, ID3, SPARC, TIE1, TGFB3, PDGFB, FGFR3, CD36, FGFR4, ERBB2, PDGFA, PGF, TIMP1, IL10, IGF1, PDGFRA, IFNA1, IL12A, IGF1R, ETS1, MDK, MMP2, FGF6, TGFB2, THBS3, TNF, IFNB1, MMP9, VEGFA, VEGFC, MSR1, THBS2, CSF3, TGFB1, TIMP2, PDGFRB, VEGFB, FGFR1, TGFBR2, THBS4, TGFBR3, ID1, FGF4, CXCL8, THBS1, ITGB3
